Paper: PMC9271452
Gene lists read by software from the paper's tables and supplementary files (Rummagene). Names were converted to human gene symbols, whatever the organism studied; row order is not kept.

Column: 18_2022_4436_MOESM1_ESM.xlsx-Table_S5_Encode_H3K27me3-DEGs-DEGs_in_H3K27me3_brain_mm9
Caption: Supplementary file1 (XLSX 259 KB)
Genes (53): HECW2, GABPB1, HTR1F, IGFBP3, PTPN18, ECI1, NIPBL, RFTN1, KCNH7, FERMT1, B3GNT9, DAPK2, FNBP1, CBLC, RALGDS, CMKLR1, CDKL2, DNAAF3, SMPDL3B, ENAH, MSRB3, NT5C1A, CYLD, SLC6A2, MARCHF7, MYO3A, SH3BGRL2, CLMN, GDF10, SLC7A7, HS6ST2, CACNA1B, DRD2, SYT14, RAP1GAP2, LMO7, SULT2B1, DNAJA4, SLC34A2, PLD5, MYD88, TRABD2B, CLDN11, TWIST2, RYR1, KCNH8, SHROOM1, ARHGEF5, RREB1, RGL3, MAF, RAD51AP2, CDC50B
